Paper: PMC8661833 (part 2 of 4)
Source: Rummagene, which extracts columns of genes from supplementary tables. Genes are given as human symbols even where the study used another organism, and not in the table's order.

Column: 439_2021_2397_MOESM21_ESM.xlsx-PanelApp-Candidate_Genes_with_Degree_1_with_at_least_one_Core_Gene
Caption: Supplementary file21 (XLSX 12241 kb)
Genes (1777): KIF26A KLRB1 WAS ZNF185 BMS1 DHX36 LGALS3 DSG3 PERP BRCC3 CBFA2T3 POMT1 MSN RWDD3 CST5 MYO3B PHOX2B SPIB FAM13A FUT4 MADD SYTL4 DRD4 MMS19 SMC1B SCARA3 COL18A1 TAF3 CDKN2A CFHR3 HDAC5 CDC25C ALCAM NOXO1 FBLL1 ADGRA2 TEP1 TLR5 ADCY4 TAS2R4 CASP8 SEMA5A TRIM36 HMMR MSH6 IGHMBP2 KLHL25 TDRD3 C1QTNF6 FCER2 KHSRP CCR5 GPC3 VWF CSF1R MRTFB MYCN SSB DPH1 FAAP100 RTEL1 TUT7 MAN2B1 NUP88 EDA NUSAP1 ADAMTS5 SIGLEC14 C6 PRSS12 PLIN1 UVSSA JUP RFX8 KIF19 SMC6 RNF213 IL3RA STARD8 FAT1 LDLR UTP6 NWD1 SMC1A ADA2 MYH9 ITGA9 COL6A1 ICAM3 CSF2 PHLPP1 NT5DC4 ATG7 SPRTN TOPBP1 FUT2 ADAMTSL4 ADCY1 PLCB2 LAMB4 ADAMTS2 KIF1C ZBTB49 C9 P2RY4 EDA2R SASH1 ADAR MRPL58 DNAJC13 OAS3 EFL1 POSTN POLE GAA SFTPB TNP2 ABCA13 GPLD1 GTF2E1 NKTR POP1 OTULIN CCT8 SLC7A11 SMC4 SPATA18 GRM6 ELF4 ZBP1 RICTOR FMN1 COL9A1 CKAP4 MUS81 CAD DOCK7 LAMP1 DNMT1 POU2F1 TAOK2 STARD13 PSME4 BGN PRPS1L1 GCKR PSMD5 ABLIM3 TNN AXIN1 PLD1 KIF2B CRB1 IRAG2 BMP7 ARHGAP6 ORC3 ERVW-1 ARHGEF10L ZFP91 C1RL LNPEP TRIP10 IL33R ZGRF1 SALL4 CUL7 LTBP1 MAGI3 EHHADH RPP40 CCDC88B TAF7L MMP12 MIS18BP1 HERC5 NFAT5 MAPK13 KDM7A NKPD1 APC VTI1B SPP1 ASB15 FBXO5 FXYD5 LATS2 TLR10 PATJ TLE2 PIAS4 CADM1 CCNB1 SHC2 NBN PDZD2 GTPBP1 MAPK1 KIF16B KLK6 SLIT3 DGKK CD3G WDR25 FHL1 ATP5MF H6PD CYP24A1 CD180 DGAT2 HRC HLA-DRB5 HELZ2 MMP13 MCM5 ESS2 PIGR SLC6A18 PCYOX1L RBP3 SWI5 SLC6A17 GOLGA3 CASZ1 CEP120 KIF20A INPP5B PPIF TRIM38 AKR1A1 SETD7 AWAT1 NOS1 SLC2A10 SERPINB3 FAM20C RXFP2 NUP160 PARD3 ENO3 SERPINB5 ID4 LGR4 SRP14 IRAK3 CHIT1 DTYMK VAV3 CLEC4C GNAS PTPRU ZBTB37 MSH4 BDKRB2 LRIT3 STAG3 ZWINT PNPLA2 PPP1R13B TET2 NAT10 FANCB TSEN2 VSIG4 SYTL1 RBM19 ARHGAP45 DIS3 KAT8 ADGRE5 TRIO CABIN1 COL6A2 MSH3 NUP85 RPP38 LIPG LAMC3 HIF3A WDR38 APOE PSTPIP1 TDP1 TBXA2R LGALS8 GUCY2D TTC5 CYP1A1 HMGN1 PLAU SIRT5 MYO7A CSF2RB NUP205 SCYL1 DGKI ADAMTSL5 STX2 SLF1 ITGA7 LIFR CSF2RA MYORG ABLIM1 KIF20B TAB3 SP100 MAP4K2 SYNJ1 TAF4 CASP4 GUCY2F VPS11 IRAK2 KMT5A CNTN2 SMURF2 MELTF NVL PRNP NACC2 COIL HIP1R PTK2B LRIT1 KIFC2 COL4A4 SORT1 TEK C8B RAD21L1 NOP14 USP21 RAB38 TNKS2 SENP1 HELQ LAMB2 MEFV PVR LRG1 CACNG6 TIMELESS TMED3 EGF IGFBP2 NEDD4 ABCA1 LAMA4 TNS1 SCN10A TAS2R5 MAGEB2 DNASE1L1 KIAA1549 PARP9 COG1 KLB DMP1 EGFLAM CAT SEC16A CCR7 CACNA1H ZBTB33 ADAMTS17 IRAK1 IL7R CEP290 FGG MAP3K19 FECH MRPL10 FOXO4 GTF3C1 MASP2 ARHGAP17 P2RY2 VNN1 IL17RE ADAMTS20 SKIC3 MCM3AP MAP1B GRM1 FGD3 DBF4 CENPQ KIAA0513 USP18 COL4A5 ROCK2 ICAM5 LAMA2 UBR2 CASR NUP133 APBB1IP ACOX3 NLRP4 MFGE8 OAS1 HRG PLA2G4D FASN AMACR UAP1L1 MGAM FANCI HPSE CENPV CRADD PREX2 MPHOSPH10 VPREB1 TNR FOXK2 WDR18 SKP2 NOP56 NMS OSBP PGRMC1 DLG1 DGAT2L6 CSF3R MATN3 SORL1 PIK3CG PENK ARSA MEF2A CFHR2 ATXN1 DEPDC1 CHPT1 TRAPPC9 THSD7B LPA LAMC1 STON2 RERE TAOK3 CACNA2D2 PIK3C2B KIF23 TCF3 SMPD1 MMRN1 ADAMTSL3 IL10RB KIF27 AURKB SLC15A4 ZFHX3 SMPD3 DDX60L IBTK MYOCD ITGAE F11 ARHGAP39 NBAS PADI2 PDCD11 SOX11 MCM6 FMNL2 CACNA1E BMF TBC1D31 SCO2 CD5L RNF144A CD101 NUP62 PPP2R3A WHAMM MAML3 TIMM17B VCAN FANCM MAML2 TP53BP2 SEC31A COG3 HIVEP3 INPP5D ARHGEF15 SERPINA5 PTPRJ ZC3HAV1 DOCK5 PADI4 FLNC ADAMTS3 MROH2B SETD1B ZEB2 ADAMTS7 ZEB1 TRERF1 OPHN1 PLCH1 PTGDR ASAH1 TBL3 ACKR1 PLEC KCNB1 INCENP TEX264 GFRA1 RNF217 ATP6V1B1 MAPKAPK2 GBF1 FBXO10 PFKFB4 CEP63 CFI AREG SPEG COL3A1 CSF1 PRG3 TP53 FPR1 APOL1 LIMD1 TIMM17A GALR3 GZMM MUC13 CASP9 SSTR4 FRMD6 AKAP12 CARD8 CHD5 PLA2G4E NCOA3 TIAM1 POLQ HABP2 WFS1 UPF3B IDO2 ATF5 ADAMTS9 DAP3 KIF13B AGL CACNA1A GLI1 SUN2 APMAP LUZP4 PLEKHG4B SH2D3A SSPN ASB11 LLGL1 NOL6 CD160 TNK2 HEXB MYO18A COL4A2 TRDMT1 ZXDC FKBP4 S1PR3 FBXO44 CENPI ATAD2B PYY ENAM USP11 ALDH1B1 BNIP3 ADCY2 PARVB UBE3D AIM2 EXTL1 NFATC1 AKR1C3 TMBIM1 SLC44A2 DUOX1 POLH SYNE2 VLDLR SLC2A4 ELP2 TCL1B NUP107 CEACAM8 SNTG2 CENPE AFTPH PEBP4 MLH1 LBP UTRN AFG1L EIF3F UTS2 CHRDL1 UNC93B1 ZIC5 FGF13 BCR SMARCC2 INPP5J PER3 ORC1 IQGAP2 FAT3 BIRC5 ZNF274 CD86 RNF168 HERC1 XAF1 SATB1 SEMA3A TBPL2 NAF1 GSPT1 KLK3 GBP3 TMED9 NKX3-1 CACNA1F NBEAL2 ERCC6L2 MBL2 HTATIP2 NEXMIF FUCA1 TNRC6B G6PD JMY PAWR FOXO3 SH3BP5 FBXW4 FRAS1 EIF2S3 RPL29 SIAH2 SSR1 WRNIP1 CCL25 TGFBR1 ALDH4A1 SYCP2 BLK CHRAC1 JAK2 PINK1 MAGEE1 HK1 RALY MCM2 DUSP1 PALB2 ERCC6L GNA12 PRAG1 VPS41 ABCB5 ADGRE1 TCF4 TWIST1 IL4R PTPRB NOP53 GRB7 TXNIP ADAMTS16 ITSN2 DKC1 ATR AGPAT2 ALOX15 ADGRG3 ARHGEF39 CD40LG PIKFYVE RAG1 ADCY8 COL1A2 LHCGR SP110 SFR1 GREB1 COL4A3 CASP7 TRUB1 POLA1 C8A JUND UBR1 LRRK1 GPER1 RASSF6 AGRN NOTCH2 FAAP20 TSC2 GATA1 HAVCR2 VPS26A FOLR3 MAPK7 VPS8 ARAP2 CFHR1 REPS2 ZFPM1 NOP9 ITPKC PTGER4 RBPJL CWF19L1 APEX2 ARHGEF6 HEATR1 NRG2 ESF1 TNFRSF10B HDAC7 RAF1 RIOK2 RNF135 TNFRSF1B ARHGEF19 ID3 ENTPD3 TXK GNRH1 PGLYRP2 DLC1 KMT2B TFRC CDKN1A IL13 IL13RA2 SLC11A1 SMYD1 ADAM28 ASB12 DGKG POFUT2 VPS16 ATF4 PYGL TAF6 PTGER1 MST1 PCSK9 AP4E1 MMP9 ASAP2 AFAP1L1 ARHGAP22 CNOT12 GGN GANC NMUR1 CHUK BIRC7 ESPL1 PTCH1 NR0B1 PFKFB3 MAML1 AGTR1 KCNMA1 STEAP3 CACNA2D3 PEPD KATNAL2 EXO1 SYNJ2 TMEM132A MTMR4 RNASEL SEC24D GBP6 UBR4 SERINC3 CUL9 ANKRD42 ADAM8 SHB CSNK1G1 ANK1 ASB14 RPA4 UBQLNL TAF11 DHX58 ASB17 LEPR KSR2 TSEN54 GAK ITIH4 RCN1 ITGAL PSMD9 PHF20 SFTPA1 MLH3 BCL2A1 VWA1 DNM1 ITGA11 SH2B3 CDON ACOT4 RAD9B THSD1 SPOUT1 TNFRSF9 NLRP14 MAGEC2 BAZ2B BIRC6 UNKL ARAF OSGIN1 IFNA5 LNX1 HSP90B1 TAS1R2 COL9A2 ARMS2 CTSH SNX18 WRN B3GLCT SLX4 PDYN TTF2 E4F1 CD276 FOXP4 POR TBC1D8B ARHGEF40 FANCA PJA2 GHR IL9R CENPC C5 TLR7 RAB33A ITGA2 APLF TNFRSF10A CCL13 PRKD1 WDR33 COL5A1 P2RY13 RPP30 TICAM1 NCOR2 NOD2 IFNAR2 GUCY1B1 RRP7A TRIM41 FGFR4 ABCA3 CIAO3 DCHS1 POU4F2 PRKCSH ADAMTS15 SFTPC LRRFIP1 ACTN3 REC8 KTN1 IFNGR2 TRAP1 TAS2R41 SLA2 BTC PLG NLRC5 PACSIN3 GATA2 CCL17 SAP130 PTPN22 UNC13D XRCC1 FBXW5 KMT2D ARHGEF37 ARHGAP5 ARHGAP30 CACNA1S RAB21 POMC PON1 PODXL ITGA6 HAO2 PFKL NECTIN3 KIF25 PIK3AP1 SFTPD WSB2 PLCE1 TPR TYSND1 NRIP1 HAX1 TLR8 CYBB HELZ ODC1 MAP4K4 FCHO1 ATP6V1F SSTR5 TAS2R60 OPRM1 SUPT20H SGCB CNKSR2 CACNA1B FBXO7 SDC4 GLI3 DUSP5 SIRT3 CCNL2 ASB18 IL17RC NEK9 DOCK1 CHM CRISP3 MMP10 EYS PALMD GBP4 SARM1 YTHDC2 RAB19 CYP1B1 HECW1 FBXO41 WDR64 ATG13 MYO5A SVEP1 ALDH18A1 KLHL11 RFX5 CHGB APOB MTOR DDX18 TGFB1 NOX5 SNW1 EIF3J LTN1 AGA KMT2C TAPBPL CPNE3 PTGFR PDGFRB ITGAX CR1 PTPRD EIF2AK4 COL11A1 GRM8 NCR3LG1 LDB3 SGIP1 MCM10 IFI16 NOL10 EPHA8 MTMR8 EPHA2 BRCA2 PRLR BST1 SERPINA3 TERB1 ATRX AK9 TYRP1 UBA7 SND1 RNF151 MAF INPP5E GOLM1 ABCG2 FOXN1 ATP6AP1 FGL1 NPC1L1 FZD4 MRPL46 BPI PML PRF1 CDS1 LOXL2 SMARCA1 ARID1A ETV4 FOXF1 MCF2 APPL2 FMNL3 SLC39A4 ANK2 NOX3 PDIA6 SLC9A4 SNAPC5 KBTBD13 RBMX PPP2R1B GRM3 NLRP6 MTM1 UPP2 IL12RB1 CWC22 IFNGR1 LAMC2 TRAPPC2 THSD4 PSMB11 PLCG2 LAMA5 FCN3 DPF3 CAPN1 CAMK2G AHCTF1 ACSL4 TAF2 ADAMTSL1 HDAC6 CFHR5 PGK1 LAMP2 TLN1 CD68 PSMB1 SELPLG SNTA1 MUTYH PLD2 CTSA GEMIN8 NUP210 NLRC4 EPHA5 TNFRSF18 MYBBP1A PIK3R2 SUN1 SNAP47 AKAP13 MIB2 GEMIN4 ALK CTSD CD1A NRG1 IL23R IST1 GEMIN5 DBNL AR IKBKE SMG7 ADAMTS13 SEC24C RET LRCH1 FN1 SNAPC3 ATP6V0A2 TNC PPP4R1 CLTCL1 FGD1 MLPH MPRIP CD109 MCM9 ACTN2 RPS6KA5 PPP1R15A CAMP AKIP1 CD93 MCTS1 KLC4 COL4A6 BRCA1 PNPT1 CFTR CLEC4D SVIL KAT2B ARHGEF12 PLA2G4F ITGA2B DAG1 MYRIP PRKDC MAP3K5 PTPRCAP ASB16 CDT1 PELP1 PROS1 ATM ITGB4 HMGA2 ARHGAP25 RRP12 SH2B2 AVEN ARRB2 CYB5R3 TRIM48 EPN1 SRPRA FNDC3B C5AR1 CSNK2A3 EEPD1 FGF6 EMILIN1 TAX1BP1 XDH UBOX5 IL6 AGAP2 MAMLD1 TGM4 MCHR1 PLEKHG5 CREG1 COL6A3 UNC5B FBXL13 YIPF6 NOTCH3 DPP7 RNASE3 MYH2 DCLRE1A EPHA1 MS4A2 UACA VEGFB VTCN1 THOC5 COL4A1 MIA3 CD33 STEAP4 DTX3L USP2 OTOP1 TOP3A PRDM14 PUDP ERCC4 SH2D2A RAB13 HKDC1 RIOK1 MCEMP1 MRPS34 SOX4 PTPN13 ARR3 DCP1A KLKB1 ANO8 CPVL ADAM9 DGKZ CRNKL1 NPHS1 RNASEH2B TRIM25 GRID2IP TLR3 C3AR1 IFNA17 AP1G1 CUX1 MCF2L2 ARHGEF17 SMG5 WARS2 PIK3C2A NES TNIP2 HRNR RHO IRS4 CCAR2 SNAPC4 CCNG1 VAMP7 PLCB4 AGTR2 TAF4B ARAP1 CDK16 REPS1 POLG FJX1 PDCD4 CD1B CPPED1 JAKMIP1 VDR PDHA2 ADCY3 OSMR ATP8B4 TAS1R1 FLNA WTIP TKT ERBIN RSKR CX3CL1 ABAT ADAM17 RELN MYO10 FLG2 CTSE SYT8 PRDM1 MSLN CLHC1 FIBCD1 IRS2 SLC27A2 ADGRB1 GPC1 PLAUR HDAC10 NEURL4 HVCN1 JDP2 AURKA LAMA3 EPHX2 RAD50 EP300 AHR NUP214 VPS18 CETN2 EXOSC3 DDX60 POMGNT2 CLIP4 IL12RB2 CD8B ADAMTS1 ATAD5 RBL2 SP7 ATP6V0A4 RPL3L PSMB7 RALBP1 MUSK AKNA IFIT2 LTF MCMDC2 NFKBIE PALLD MAPK8IP3 NTF4 BARD1 NKX6-1 PSG9 DPP6 PDZRN3 MRC1 GRK7 PNLIPRP3 LPIN3 MPDZ AKAP9 FKRP SYDE1 SLAMF1 SPTBN4 NOX4 ADAMTS8 NOC4L EPCAM CSN1S1 DOCK9 TRIL PTGER2 C4BPA LONRF2 FAAP24 MMP3 HSPB2 UTP20 SOAT1 POLI ADAMTS4 CDH5 RFX6 FLNB CACNA1G IRF2BP2 INPPL1 RECQL5 PRND MASP1 OGT EPB41L4B FBXO40 NAA38 MCM8 PIK3C2G ULK1 GTSE1 SOCS4 PTGES2 NUDT7 WDR72 IL32 CDH15 TNFAIP6 ARHGEF18 FAM20A SEC31B MOGAT2 AP1G2 SMC5 CASK KNTC1 TAS1R3 SNAI1 CEBPA QSOX1 FBXW9 TSNARE1 MID1 SEPTIN4 ELN NME4 PACSIN2 IL36A COA6 EIF3B BPTF SPDEF LGR5 ANGPTL5 IFNA16 POLR3C PTPN18 SYTL2 KIF9 GPSM2 KRI1 F5 TLN2 TLR1 COL6A5 CRACR2A USP1 CXCR1 RRP36 SETD1A WIPF3 TAGAP IPMK DOCK10 DMD GLI2 LMO7 LAMA1 MOGAT1 ELOB ARHGAP42 ALDH3A1 UBE3B ATP12A SEMA4D GLB1 CRMP1 GTF2F1 CD5 RB1CC1 TOP1MT KRT5 TAF5 TREML2 KIF15 EGFR ALPK1 KIF4A VAV2 EXOSC6 WDR36 MCAT APP AIRE PAEP BMP15 PAK5 CCT6B RELB ARHGAP29 SDC3 MYO9B RNLS CASP5 DDX3X BOP1 TESPA1 MTMR2 CST4 HCAR3 NLRC3 ADCY9 PDE4A SSH1 IL25 LAMB3 GDI1 RHD PAOX ADAMTS10 TNRC6A MAP1S CAPZA3 CTSF APEX1 KDM6B THSD7A ADGRE2 TMEM63A SIRT6 NRROS TOP2A GMIP GLA FRS2 MYO7B MAP3K1 TBP RECQL4 SYDE2 TCOF1 KNL1 RFX1 MAGED2 RAD51AP2 NUMBL SMG6 DAO NME8 TRPM2 FBXO11 ARHGAP4 GNE STAT2 PRKCE PIK3R5 EIF2S3B PLAC1 SPDL1 SGCE MAD1L1 GLS2 ADRA2C CPS1 RXFP4 RIMBP2 STAT4 CHST15 PJA1 SPAG9 BCL2L11 PRKN STK39 CHD3 PLA2G4C HUWE1 TLR6 DGKQ NMRK1 WEE1 CEBPE MPP1 FLT4 KIAA0319 IFT57 FARP2 POLN NFATC4 CST3 TRIM22 PAPPA AFDN PDE11A IL19 ARHGAP32 BANP SHARPIN ADAMTS12 EPOR FRMPD2 NCAM1 MLKL TYK2 THBS3 SNAPC1 IL27RA CTSB COL6A6 SLC2A13 LAG3 PHF10 CD19 BRWD1 NUCLEOLIN EIF4G1 FBXL22 ZNF217 EFNB1 HECTD3 RANBP9 MOB3C ASH1L PIGA INS-IGF2 F13A1 PSMA6 SYNE1 ENPP3 ATP11A PNKP SH3PXD2B BCAR1 EXPH5 HSPG2 PDZRN4 LIG1 BPIFB2 ICAM1 IFI35 GRK4 ITGAD USH2A MTNR1A COG6 FCN2 CALML5 RBBP6 ITGA4 NLRP1 MMP1 DNMBP FBXL18 SH3BP2 ARID4B GPRC5A CEP43 POU4F1 SLC25A5 PTGDR2 NUF2 PLD4 GALNS PNP RNF19B FANCF EXOSC5 COG7 IFITM2 ITGA1 DCST1 SSR4 RAB36 NLRP5 UBE2W LILRA2 CPN2 RRM2 FOXE1 ITIH2 NUDT19 SDHD CACNG5 HOXC4 TAS2R1 IL17RA PCNT SPTBN5 RHOT2 AMELX SPHK2 TNFRSF10D POLRMT IKZF1 SLC6A15 HEBP2 IMP4 TNIP1 RIPK4 GNL3L ARHGEF28 FRMD1 CHD1L SPARC IL36R BCL6 APAF1 CENPN ELOA2 NID1 POLR1B KMT2A CBLL2 PNPLA1 THBD CACNA2D4 SMCR8 ADRM1 ELP1 LCP1 PRCP RANBP2 CD36 TCHP STK35 MAGI1 CALCOCO2 ANK3 COL5A2 CNKSR1 XRCC4 SGO1 DEFA4 FBN1 KAT6A IQGAP3 SH3KBP1 CFP SPG7 SPON2 KLF2 F8 OGA ARSB ARHGEF11 EIF5B IL2RB PGM2L1 CRAT TJP2 ERBB2 TEX15 NUP188 USP4 SEC23A FLT1 KIF6 SLCO4C1 DHX38 GALNT2 ARID1B AGT CTDSP1 SEC24B KCNH1 CD48 TAS2R38 SPTBN2 CP ARFGAP3 XIAP REV1 MITF DACH1 ARHGEF33 NRK VEGFD TAS2R16 CFH CCRL2 EPB41L1 GFRA2 CACNB2 GSN DOCK6 RPL28 CRLS1 DVL1 SEC23IP ADAM15 WDHD1 SSTR1 NMUR2 LONP1 LIPF KDM3B MEX3C ENPP2 SPICE1 AOC1 SRPRB POLR3E PLEKHG2 DRP2 MOSPD2 ERCC2 YY1 TCN1 UBASH3A RMI1 DYTN BMX MTNR1B CARD9 KLHL29 PKD1 CDKN1B PRDM2 DCSTAMP ADAMTS18 PEX12 TRAPPC10 FLT3 ACAN ITGB5 UBQLN4 TCEANC TXNDC5 TKTL1 RPN2

Column: 439_2021_2397_MOESM21_ESM.xlsx-GWAS_Functional-Core; 439_2021_2397_MOESM21_ESM.xlsx-GWAS_Functional-Core_Genes
Caption: Supplementary file21 (XLSX 12241 kb)
Genes (105): ACE2 IFNAR1 ACSF3 PGLS HLA-DQA2 SLC6A20 DLX3 KAT7 IRF7 CCR1 HSD17B14 ZNF778 HLA-C RPL24 ELF5 OAS3 CCR5 HLA-DQA1 ICAM5 TYK2 FYCO1 MAMSTR RGMA OAS1 THBS3 HLA-DQB1 CXCR6 KANSL1 IL10RB TLR7 IZUMO1 EFNA4 FBRSL1 CDH15 HLA-DRB1 HLA-A ALOXE3 AR HLA-G BRF2 TICAM1 STH TBK1 KEAP1 TULP2 XCR1 MAPT FDX2 ZFP57 GNL3 NSF AGPAT1 CCRL2 SELP ICAM4 ARHGAP27 LZTFL1 IFIT3 CCR3 ICAM3 TMPRSS2 LRRC37A XYLT1 ARL17A DPP9 HLA-DQB2 TRIM46 APOE NUCB1 BCL11A CRHR1 HLA-DRB5 PPP1R15A FOXP4 CAT NOTCH4 ABO CEP97 ARL17B CFTR IRF3 HLA-B IFNAR2 ZGLP1 UNC93B1 PLEKHM1 ATP11A TLR3 KLRC2 GOLGA3 ICAM1 LRRC37A2 HLA-F RAD50 C9orf72 ZBTB11 WNT3 HLA-E ERAP2 FUT2 PLSCR1 CCR2 CCR9 DNAH3 TCF19

Column: 439_2021_2397_MOESM21_ESM.xlsx-GWAS_Functional-Overlapping_Genes
Caption: Supplementary file21 (XLSX 12241 kb)
Genes (41): GOLGA3 CFTR TMPRSS2 IFNAR2 OAS3 ACE2 CCRL2 UNC93B1 ACSF3 PPP1R15A ERAP2 TLR7 IL10RB FUT2 OAS1 HLA-DRB5 XYLT1 IZUMO1 TLR3 ICAM3 TICAM1 ICAM1 THBS3 CDH15 TYK2 CAT FBRSL1 ABO ALOXE3 DNAH3 ATP11A APOE ICAM5 RAD50 C9orf72 CEP97 FYCO1 AR CCR5 FOXP4 ZNF778

Column: 439_2021_2397_MOESM21_ESM.xlsx-GWAS_Functional-Candidate_Genes_with_Degree_1_with_at_least_one_Core_Gene
Caption: Supplementary file21 (XLSX 12241 kb)
Genes (925): EPHA8 SNX18 NME8 NUSAP1 CCDC22 EIF4G1 HAP1 TREML2 TLR7 EPHA1 KCNH1 EPOR PEPD SPG7 CDK16 CYP2A13 PELP1 YY1 RAD9B MTHFR SOCS4 FLT4 MYBL2 TRIM48 FBXW5 C5 SSTR5 PGAM4 ITGA2B TAS2R41 PTGFR SNW1 TMBIM1 NUMBL LCOR ASB12 ARID1A GAK RPL29 GTF2E1 SAG SMCR8 CASR CENPE MAMLD1 LAG3 DEPDC1 IRAK1 ADRA1A SLC26A6 APOBR PASK SSR1 ITGA4 HAVCR2 CEP131 NPSR1 GRM3 POLE SDC3 TPR F2RL3 BBS4 DYNC2I2 RNF19B DIS3 SLC27A4 RBPJL EBNA1BP2 CTSF RXFP4 SFI1 DBNL RHO TOP3A MSR1 DLL3 GFPT2 KIF20A NCAM1 CSF3R PON1 AMACR CDS1 SLC27A2 KLHL11 MSN CD300C PNPLA2 GOT2 MLXIPL CDON COG1 ACTRT2 GAA INSL3 DOCK1 CYP4F12 GSPT1 NHERF4 PXDN SRP14 MST1R CDKN2A IL9R CABP1 MAPK1 CDK5RAP2 PRMT8 ATM NUDT7 MRPS7 HSPG2 CBLL2 ADAR PSMD9 LRP5 PACSIN3 HRH1 GNRH2 FPR1 STON2 CD3G LPA UBR4 BGN RHOT2 BRCC3 FBXW9 HRC MUS81 FFAR3 ATRN UPF3B CLIP4 CP CEP83 CAPZA3 VWA1 EGF LVRN EPHA5 KIF15 ADGRG3 MID1 CEP290 DGKZ DNAH11 PHF20 MTNR1A MMP1 TTBK1 SOSTDC1 SEC23A KIF4A DTX1 PTPRJ MC1R TNRC6A NIFK CCN6 CSF1R DLG1 GPER1 HNF1A GLP1R RUBCN BPIFB2 TLN2 IRS2 PDIA6 PSMB1 P2RY10 TICAM1 CYP2A6 SORL1 TAS1R2 MTNR1B CCDC150 SPTBN2 FAM20A REPS2 GPRC6A TAX1BP1 BDKRB2 JUP VWF ITGA11 NMUR1 CYP4F3 QSOX1 CSF2RB XIAP SMC1A ETV4 DDX18 KLKB1 CEP162 KDM4E BMP7 SMG5 CIT AHR C5AR1 PIK3C2A PGM2L1 AARD KISS1 RPL3L GPC6 PGRMC1 MMP27 GNRH1 IL23R CD86 NLRP4 COG3 SSR4 SMARCC2 EXOSC6 MGAM PPP1R15B CTSB RFNG EXOC6 CDT1 PYY MGST2 ACOX3 FRAS1 TMPRSS2 OCM SDC4 PTGDR2 APOO CNTRL SIAH2 KIAA0319 DTX3L BST1 CEP63 CCR5 CDH3 ELOB NOX4 CGA RMI1 CYSLTR2 LAMC1 COG7 LILRA2 QRFPR PTPN22 POU2F1 TAS2R4 PLAU MAPK13 ETV5 SNAPC4 PPP4R1 SPP1 ASMT GPC1 DTX2 AGTR2 CD36 PJA2 MALRD1 SLA2 HCRTR1 UBA7 RAPGEF3 FSHR CDKN1A TLR10 SH3BP2 GIPR FURIN JAK2 C3AR1 PLA2G7 PCSK9 CHRDL1 NTMT2 SRARP GRK4 CDH12 ALDH3A2 CEBPZ NMBR PPIF IL7R ICAM3 C2CD3 TBXA2R KCNB1 TAS2R1 TP53 HERC5 CLIC6 DNM1 ITIH2 ITGA7 DGKG TAS2R60 FKBP4 BMP15 AREG BCL6 IFNAR2 POLQ TLN1 DRD4 ATF4 AKAP9 CYP2W1 FBXO40 GTF2F1 PXDNL SMG6 UBE2W SLC44A2 EPN1 APOL1 KLC4 WDR41 GPC3 MCM2 TRAP1 GNA12 IFNA16 NUDCD3 ARHGEF12 VAV3 TBP CUL7 GRID2IP KAT8 TYW2 ZBP1 PTGER4 AMELX ASB11 SNAPC1 DNALI1 GCN1 SMO ALDH3A1 KNDC1 GBP4 TSPAN8 TLR6 SRPRB TAS2R5 CASP8 DNAH8 MADD PTGER1 ARHGEF40 CSF1 TNK2 FZD10 TEK RNF168 HUWE1 TRIM38 LNX1 CTSE NKX3-1 ST3GAL6 EP300 APOL2 ABCA1 SLCO4C1 EFCAB6 IL13 TLR8 DAO EPHA2 EIF5B ERAP1 DYNLT3 CIP2A EGFLAM P2RY4 FLT3 APOA4 ZEB1 PENK ADRA2C FLT1 LPIN3 FBXO10 GRK7 FLII POMC APP TAAR9 ITGB5 NEIL2 DGKI TULP4 RELB KIF23 FBXL18 GPR150 BOP1 OFD1 GBF1 BRS3 KAT2B PGC IL19 ACTRT1 CLCN2 TMEM132A PDYN LSR IFITM2 FZD1 KLF1 HTR6 RPL28 TRIM25 TAS2R38 SIGLEC14 ACTL7A H6PD PLD1 TRIM22 P2RY13 HIP1R MAP3K5 OSMR GRM8 KBTBD13 MAML2 TGFBR1 CLEC4D KIF2B CAMK2G PROKR2 PRLR CCL25 RNF135 LAMB2 DNAH14 GABRR2 CLCNKB ENAM RHOBTB3 AP4E1 NPHS1 REM1 TAS2R16 SCLY AKR1C3 ITGAX GPR143 CCL13 SEC31A CDH9 MRTFB HVCN1 ASB14 MYO1A OGT ACOXL PDGFRB KANSL3 DNAH9 GRM6 FFAR1 JAKMIP1 TYSND1 CETP AQP9 GALR3 POLH HCRTR2 PSMB7 CYP4F2 TWIST1 FBN1 EXO1 JAG2 WSB2 HAUS2 RPN2 CCT8 PLCG2 SFRP4 OAS3 TLR3 PIAS4 TGFB1 LNPEP EFL1 TNC CSF2RA GBP6 HAUS6 MFGE8 CTSA AP1G1 ITGAL IL12RB2 PAOX CEACAM8 XAF1 DNAH10 ATAD2B PSMB11 ZEB2 LGALS8 APOE OXNAD1 TFRC SELPLG GPR83 GABRE ASB17 DNMBP REPS1 G6PD MYCN CCP110 CNDP2 NTSR1 UBE3B RELN ERCC4 IFIT2 CX3CL1 DNAH6 FGG MLNR STX2 IFT140 HCFC1 GPC4 TAPBPL WDR18 PCNT ASTL DMP1 TMEM63A AGTR1 UTS2 NMUR2 ASB18 SEC24C KDM4C PRKCSH LONRF2 PUM3 HSP90B1 CLTCL1 CSPG4 DNAH2 ATP8B4 ITGA6 CD19 CDH24 DOCK4 NEO1 SPDEF RSKR DNAH12 CRHR2 KMT2A DDX51 SSTR1 KIF26A XPNPEP2 ITGB4 PLEC LEPR CDH13 NWD1 MCEMP1 MST1 OXSM BRCA1 PJA1 ARRB2 IL6 TLR5 SPAG9 GPSM2 VLDLR CAT MMP9 ERAP2 OAS1 UNC93B1 DNAH7 ITGA1 COMT HDAC7 SSTR4 FCHO1 COG6 INO80C LSG1 STAT4 ACTRT3 DNAH1 TAS1R3 CSF2 CYB5R2 SPATA21 LMTK2 MITF CLEC4C USH2A CHGB COBLL1 FBF1 ELF4 AASDH SNAI1 HAUS3 SERPINB5 CHRD XRCC4 LMO7 FLNA OGA SP100 CXCR1 ANO8 F5 TRIL NLRC3 DPP10 HAO2 LTN1 GABRG2 SNAPC5 CLCNKA TNFRSF1B PRKN SPART LHCGR LDLR TAB3 ASMTL DNHD1 SURF6 SOAT1 IFI35 CDH5 TRPM2 FGFR4 GATA2 AGT EXOSC5 MAF DDX59 DYNC2I1 CSE1L GPAM XYLT2 ITSN2 WRN PSME4 CST3 TDRD3 EFNB1 PTGER2 SPHK2 CD33 PIK3R2 CEP152 ARL11 PSMA6 RCN1 KMT5A CHUK LFNG PLD2 VAV2 SGIP1 WFS1 MATN3 SHARPIN SLC15A4 HLA-DRB5 PPP1R15A SARM1 KLF2 UBR1 SYT8 FBXL22 ADAM8 CEP89 CD8B MELTF UNKL POLR3E HECTD3 SOD3 SRPK3 RB1CC1 CYSLTR1 PLEKHG4B BARD1 DHX36 EPHX2 UBOX5 DNAI3 BCAN APH1B COL18A1 LIFR PACSIN2 SLX4 ALX1 RHBDL3 MEP1B P2RY2 ASB16 FBXO8 STAT2 FBXO44 GLRA2 ASB15 MPHOSPH6 CCN3 SFRP2 PSMD5 UBR2 TCF4 TAF4 DNAH5 AGPAT2 FBXL13 PARP9 GRM1 UBE3D MIA3 GPR158 HCAR3 MTOR TMF1 FZD4 MOSPD2 CTSD FBXO7 GNL3L IL2RB CEP192 IL4R DYNC2LI1 S1PR3 IL3RA TMPRSS4 ALMS1 GBP3 SETD7 NEDD4 STEAP4 CTSH DEAF1 AGRN ATG7 IFNGR2 CEP250 EHHADH SEC24D ODAD1 TDRD12 TNRC6B RBBP6 PCM1 EGFR GRPR CEP43 PLTP DDX3X CYP2A7 IFNA5 NUDT19 AR GTF3C1 IFI16 PALB2 KLK3 FN1 GGT6 DPP6 LAMP1 SEC24B VCAN EXOSC3 CD93 ERVW-1 FBXW4 APOB ACOT4 LAS1L JUND PRCP FZD9 MEX3C CSPG5 BRCA2 IL27RA DACH1 BPTF MSLN SIGLEC12 XRCC1 ATR RXFP2 FBXO11 FZD6 ICAM1 DNAH17 IFNGR1 DNAI4 CALCOCO2 ITIH4 PLAUR BBS9 CCL17 SMURF2 NPFFR1 TAS1R1 CD160 SYNJ2 GABRA3 CEP164 SLC11A1 DGKQ PRKDC MCAT ADAM17 SMG7 NBEAL2 KLHL25 GNAS HERC1 PORCN CALCA PTPRB RNASEL GOLM1 ATG13 NEK2 MCHR1 RNF217 DHX58 GHR RNF213 HACL2 IL13RA2 GLI2 FBXO41 OPRM1 ERBB2 DGKK USP26 CKAP4 TLR1 LTBP1 PIK3C2G HPR PML SRPRA CAMP POLR3C MIB2 IFNA17 NBN CRAT DCP1A DNMT1 PLP2 TIMELESS GGT7 CCR7 MLN SLC26A9 TMCC2 MYOCD NMS TRIM36 TYK2 CYP1B1 PPP2R3A ITGA2 TCOF1 FAM20C KTN1 SKP2 VAMP7 CYBB B3GALNT1 PTGDR PLD4 DVL1 TRIM41 TAF6 CETN2 SNAPC3 BRSK1 CR1 TRIP10 SH3KBP1 NOC3L NR0B1 ITGA9 HAUS7 CYP2B6 GCGR TOPBP1 GATA1 IRAK2 IKBKE SYNJ1 FTHL17 APOC4 PEX12

Column: 439_2021_2397_MOESM16_ESM.xlsx-table-Supplementary_Table_8_List_of_genes_belonging_to_the_significant_pathways_and_their_weights_in_Females_and_Males
Caption: Supplementary file16 (XLSX 680 kb)
Genes (13): HPSE2 HYAL4 HYAL3 GLB1 HPSE HEXA HEXB HYAL2 SGSH SPAM1 ARSB GALNS IDS

Column: 439_2021_2397_MOESM16_ESM.xlsx-table-Unnamed_4
Caption: Supplementary file16 (XLSX 680 kb)
Genes (77): RGS3 DBNDD2 UBXN11 INSC METTL22 KRT78 SBF2 CARD6 MRPS34 KCNJ11 CAMK2G COL9A3 DACH1 MED13L IGLL1 RHCG ARHGAP45 IRF2BP2 PITPNM1 NFE2L3 NLRC3 E4F1 IL10RB ZNF777 MYC ZNF579 RNF123 ZNF335 GREB1 BBX CNR2 AMN VPS11 TCN2 PLCD1 IGFALS RAB11FIP1 TDRP TPRN PAQR7 KMT2A MEA1 TNIP1 MLXIP STS ATG13 ARAP1 NT5E PLXNB1 IFT56 RFLNB CCDC88B PRSS12 GZMM ITPR2 DACT2 SP110 EPS8L3 C2CD4B PARP16 MS4A15 CHD3 IKBKE TCP11L2 AQP9 NSFL1C ATP6V1F ADGRG5 MAP3K14 AKAP9 KCNMA1 SLC14A1 NPC1L1 MTERF4 BCL6 HSD17B11 ZC3H13

Column: 439_2021_2397_MOESM16_ESM.xlsx-table-Unnamed_8
Caption: Supplementary file16 (XLSX 680 kb)
Genes (83): CTSA TNFAIP2 TIMP1 TGFBI SLC22A4 ACOT9 CARD9 CD36 APOBR CTSD TCF7L2 P2RY2 TMEM164 LILRA2 FLVCR2 CSF1R CRISPLD2 MAPKAPK3 TBXAS1 STAB1 EPB41L3 SECTM1 ARHGEF40 PLAUR NCF2 NOD2 QSOX1 HK1 SLC11A1 PLIN3 DUSP6 BLVRB TYROBP ST3GAL6 TBC1D8 C5AR1 CFP DAPK1 ARRB2 FCGR2A KCNMB1 CEBPA LAMP1 MICAL2 TSPO MPP1 PLXND1 LGALS3 ATG7 MYO1F CYP1B1 ARHGEF10L KIAA0513 ADGRE2 RTN4 DMXL2 PLOD1 HK3 NLRP3 ANPEP GOLM1 LRP1 TJP2 SCO2 C3AR1 TNFRSF1B CTSB IFNGR1 HPSE VCAN CST3 NACC2 RIN2 TBC1D2 CTBP2 HEXB MYOF TLR5 CLEC4A CREG1 CSF3R CD93 GAA

Column: 439_2021_2397_MOESM16_ESM.xlsx-table-Unnamed_12
Caption: Supplementary file16 (XLSX 680 kb)
Genes (65): PMF1 SIDT1 CNOT2 NLN FMN1 BTBD2 PLAU INPP5B DAPK1 KIF18A SMAP1 ADAMTS18 DCANP1 ZZZ3 MAP3K1 NISCH IQSEC2 MPPE1 APPL2 ARHGEF18 CTSA PLXND1 CSF2RA CFAP90 INPP4A USP51 WDPCP ATOSA NPDC1 MAML3 ECHDC3 TNFAIP2 LSS LMTK3 CTSC FARP1 ZSWIM6 P2RX7 OLFML2B RSRP1 NOD2 SNX20 ZNF565 COL12A1 SEMA4D ERBIN TAF5 ABL1 PYGL MAEA CIROZ MCAM RNF213 FCGR2A COLEC12 ZNF14 HPSE TNFRSF8 PLPP6 SLC6A16 NCAPD3 ZFTA GSAP KRABD4 PLEC

Column: 439_2021_2397_MOESM16_ESM.xlsx-table-Unnamed_16
Caption: Supplementary file16 (XLSX 680 kb)
Genes (84): TCHH DEDD TMF1 UNC93B1 HEPACAM TGM1 MMAB NOXO1 VLDLR GSDMC LAMC2 AFDN RBM10 HEATR5A ELF1 IL17RD NKAP NAPSA NCAPD3 HPS5 BARD1 SACM1L CCDC80 TBC1D14 SCML2 TCEANC TAF9B BDH2 TRPM5 FAM120C PYGO1 ACOT9 CCNG1 GJB1 SLC35A2 DDX59 STEAP4 COL20A1 VPS41 TBXAS1 KBTBD12 KHK SCD CENPC TBCD PJA2 CAT NT5DC1 GOLGB1 THEM5 CUL9 SOAT1 DRC5 ADAMTS7 DIS3L2 SMAP1 ERCC6L2 CDC14A GGN NUP88 NAP1L5 FUBP3 KTN1 PRODH2 DENND10 TOP2B ZNF473 SMC4 GJC2 AKAP6 SLC17A2 NUP205 SUCLA2 CCDC54 CNBD2 ZNF600 SYNPO2 SLC39A12 HOOK1 POM121L12 RPAIN ENPP2 ATXN1L DMAC2L

Column: 439_2021_2397_MOESM16_ESM.xlsx-table-Unnamed_20
Caption: Supplementary file16 (XLSX 680 kb)
Genes (72): SYNC RMDN3 GIMAP6 PLEK ANK2 ERAP2 VPS9D1 PARP12 OAS3 ADGRE5 ISG15 APOL3 SP110 IL15RA PSME4 ICAM1 VRK2 SCO2 POLR3C BTN3A3 MTHFD1 PAK1 C1RL IFITM3 CIITA APOL1 UBE2L6 PANX1 TNFAIP2 IFIH1 IFIT5 NOD2 TLN2 JAK2 MYOF CASP5 SP140 APOL2 CRYBG1 IFI35 BTN2A2 GIMAP4 GBP2 RNF19B DDX60 ST3GAL5 MMP20 SLAMF7 DENND1A LAG3 PML RHBDF2 RAPGEF2 ADAR CALCOCO2 RHOBTB3 AIM2 GK LPIN2 TRIM22 RTP4 TAPBPL SLC6A12 HERC5 SSPN TDRD7 IFI44 DDX47 RCN1 SECTM1 SEPTIN4 IL32

Column: 439_2021_2397_MOESM16_ESM.xlsx-table-Unnamed_24
Caption: Supplementary file16 (XLSX 680 kb)
Genes (71): KATNB1 FBXO5 ATP2B3 PLXNA2 LMTK1 TMPO PREX2 SATB1 CEP68 PCDHGA1 RTN3 ITPKB AURKA NBEA TKT XYLT1 CRLF2 PLXND1 PCDH8 CYP27A1 SCLY ECM2 SSH1 PARL KLHL11 LRPPRC GIPC2 IFNA16 TMEM14B RPP40 SDR39U1 CEP131 MCM6 NDC1 ATIC COQ2 PRPF18 PGM1 LLGL2 TAAR2 PDE3B HDHD5 KCNAB2 REV3L LGR4 FGL1 DNMBP PSG5 RASGRP3 CFAP70 NCAPD3 FAAP100 FKBP9 PSD4 TRAK1 HMGA2 AVPI1 VDR PLCXD1 FARP1 STIL MPP1 PKDREJ SHB PPM1F PEX16 ALDH4A1 UBE4B LRRC17 MYO7A HLX

Column: 439_2021_2397_MOESM16_ESM.xlsx-table-Unnamed_28
Caption: Supplementary file16 (XLSX 680 kb)
Genes (78): AGRN GZMA ALDH3A2 COL18A1 PLEKHA1 CD177 ABHD8 NCR2 ATP10A BARX1 ABI3BP SORL1 SELENBP1 ABCG4 FRY HTR7 HEG1 RBM19 ADCYAP1 WWC1 KRT2 HIVEP2 ZNF571 ZNF467 KCNC3 MAB21L4 ADCY2 LLGL2 MAN1C1 AFAP1 RAPGEF6 SERPINI2 ZNF516 TNIP2 LMOD1 DGCR2 ATP12A PHF20 PLXNA1 IL32 CABIN1 TNFRSF1B TRIB2 BCO1 BCL10 MEGF6 PACSIN3 MAST4 TXK ACADSB CASP10 ATP9B GALNT8 ZNF510 ADAM15 PASK GPRASP1 TAF1 SYNE1 CSF2 CKAP4 CAPN3 ATP11A GJB1 IL24 CSF1R PDCD4 BNIP3 ARHGEF6 ZCCHC2 MTNAP1 MAPK13 EPHB3 ZNF155 TDRD3 FXYD3 ACOT11 TPK1

Column: 439_2021_2397_MOESM16_ESM.xlsx-table-Unnamed_32
Caption: Supplementary file16 (XLSX 680 kb)
Genes (82): BCL2A1 THG1L LY75 PODNL1 NELL2 AAK1 NAA10 EPS8L2 AKAP4 CREB3L2 FUCA1 COQ8A CFAP46 ALCAM PBXIP1 CCDC88C USP21 CKAP4 C11orf21 APOL2 PKD2L1 APOL3 PDE4DIP GIMAP4 ACP6 NPEPL1 MAP3K5 PXN C1RL NLRP1 MLN SORL1 PASK REX1BD SVIL DENND4B VTI1B ENDOD1 NACC2 TH IQSEC1 RNF113A AHNAK DIS3 ECI1 KLK1 BTN3A3 SEL1L3 RSRP1 PLP2 FNDC3B AEN CBR3 LGI2 ZNF23 PLEKHA1 NAP1L2 STAT4 KLF2 TMEM204 CD48 TMC6 DUSP1 TSC22D3 ADAM8 ACAT1 DOCK9 CTSF WFS1 PPP6R2 PEX16 RADX ZMYM6 KRTAP5-8 SQSTM1 CRADD CRYBG1 PYGO1 LRIG1 SELPLG CEP68 DHRS12

Column: 439_2021_2397_MOESM16_ESM.xlsx-table-Unnamed_36
Caption: Supplementary file16 (XLSX 680 kb)
Genes (68): GAK STAT2 ZNF467 SLC39A13 AKNA D2HGDH CEP250 GCGR ABCA2 B3GNT5 KDM3A ATG12 IRGM LTBP4 GRM1 FA2H DOK3 SERTAD1 RYR2 PCYOX1 MST1R RPS6KA4 MRPL4 RRP7A ALKBH4 ZSCAN5B GJC2 SON SRRM4 CAMK2G ANGPT1 ZFYVE19 LEPR TBX1 CHM DPP7 ZNF841 PTPMT1 PSMD5 YBX2 OTULIN GALR3 OCSTAMP B3GNT3 MIDN AHDC1 ITGB6 MYRF P2RX4 HNRNPLL DMKN HEBP2 TNRC6A HVCN1 TPSG1 MRPL30 CLIP1 HNF1A SUPT20H GIGYF1 MOCS2 PPP2R3A TLN1 SLC12A9 PTPRJ NHERF4 PTPRG TRIM25

Column: 439_2021_2397_MOESM16_ESM.xlsx-table-Unnamed_40
Caption: Supplementary file16 (XLSX 680 kb)
Genes (63): ATP5IF1 CYP4F3 MRC1 CD8B HCFC1 PEMT RPL28 NUCB2 ACY1 ACAT1 TNFRSF21 MYT1L ENPP1 SLF1 ZFP91 PMFBP1 NFATC1 ABCD1 NHSL1 TRIP11 SFSWAP MMP12 EMP1 TTYH2 IFI30 GSC SCN11A C15orf40 EHHADH HIP1 MYORG SCAF8 ALDH18A1 MRPL55 SLC26A6 PELP1 DDX3X OTULIN LARP7 OPN3 KCNK13 ZXDC SASH3 FKBP4 SORBS3 ARHGDIB WDR6 GPT TPRN NAF1 CENPV ASB12 IL6ST COA6 TBC1D14 NDUFA10 LSP1 FAM149B1 LTBP3 MYCBP2 B3GNT8 GOLM1 GPX4

Column: 439_2021_2397_MOESM16_ESM.xlsx-table-Unnamed_44
Caption: Supplementary file16 (XLSX 680 kb)
Genes (68): CCDC71L ERBB2 SFXN5 TPRN TSC22D1 RNF207 SSBP4 COL6A3 VNN1 PUSL1 WDR27 SH3BP2 REPIN1 HDDC3 ACAP1 ABCC8 NMBR TP53AIP1 TMED3 STK16 CHRNA3 TRABD2A ZNF792 MAGEE1 ADCK2 COL12A1 SUPT20H PTPMT1 CMTM7 ADCYAP1 IRS1 C4BPA TMEM145 TRIB3 NEURL1 ARRB2 NUDT22 ST7L GAA PTPRN ATG7 THAP4 VILL SETX KTN1 CLIP2 ANKS6 FREM3 BRI3BP NCOA6 TTLL12 TMEM132B PTGR3 KLHDC9 PDE4DIP CAMSAP1 IFI30 MAPKAPK3 RPAP1 ZMYM3 DNASE1L1 TOR2A CEP170B KLB GSE1 DUSP1 IMPG1 PRR12

Column: 439_2021_2397_MOESM16_ESM.xlsx-table-Unnamed_48
Caption: Supplementary file16 (XLSX 680 kb)
Genes (83): INTS12 DNALI1 IFIT2 SAMD9L ZSCAN12 NUP58 FBXO7 NBN DDX60 CACNA1A GBP2 CSRNP1 ATP12A OAS3 B3GNT8 PNPT1 STON1 AIM2 ACACB TJP2 ATP10A ZNF214 ZBP1 SLC15A2 HERC5 KLKB1 ADRA2C C5orf46 PARP14 HRCT1 TNFAIP6 DDX60L CALHM6 PLD4 IFI44L TBXT RETNLB XAF1 ZNF445 DSPP IFI44 SAMD9 KLK11 RIPOR2 SYNPO2 NEDD1 DHX58 FAM81B OAS1 NCOA7 RPS6KC1 CEACAM5 LRP2 PPP1R3E MAP3K15 SYNE3 VIT HELZ2 SELENOO MAGEA11 SLAMF7 PASD1 EPSTI1 HAPLN3 IFIT5 ALK RICTOR CCDC191 KRT25 IRAK2 IFIH1 CFAP210 SECTM1 TRIM22 TTF2 EFHB C21orf91 GLCCI1 CLDN5 UBQLNL NSUN7 USP42 KRT79

Column: 439_2021_2397_MOESM16_ESM.xlsx-table-Unnamed_52
Caption: Supplementary file16 (XLSX 680 kb)
Genes (74): LRP1 CD180 CD52 ABCA3 CCR5 APPL2 CD86 TYROBP GSTM3 GCNT2 VSIR CD44 RRAS RAI14 PRCP DENND5A PLEK DOCK7 ENDOD1 MFSD6 ITGA9 CXCR3 STARD8 IER5 SWAP70 FCGR2A MITF SASH1 PAK1 IQGAP2 DOCK5 BTK ADAM17 ZNF467 CD33 IL10RB CD68 LRRK1 ITIH5 CDH17 GGT5 THEMIS2 LITAF RFLNB SPECC1 VAV3 LMO2 SLC25A45 LBP MAN2B1 FHOD3 GATA2 ARRDC4 TSC22D1 RNF149 SORL1 CSF1R SCAF11 GEM SMAD7 C9orf72 AQP9 PCYOX1 TDRD7 MEF2A APOBR AHNAK APP SPNS2 TMPRSS3 ITGAX DUSP6 TTC3 SOX4

Column: 439_2021_2397_MOESM16_ESM.xlsx-table-Unnamed_56
Caption: Supplementary file16 (XLSX 680 kb)
Genes (90): PYHIN1 SP140 USP28 TMED9 AHNAK UTRN CPEB2 SERPINI1 PLEKHO2 SLFN11 CNNM3 PIF1 ITCH ACOT9 SMAD7 TNFRSF1B TOGARAM2 SPATS2L ITGAL SYTL3 SH3BP5 LAG3 DNAJC1 PLCG2 ECPAS ZEB2 ADAM8 WSB2 PTPN22 LPP GAB3 FGFBP2 KAT2B NPC1 MRPL10 MAF ADGRG1 PRF1 ABCA2 DLG3 JAKMIP1 APMAP TTC38 MCTP2 NIBAN1 SEMA4C TLR3 ADGRG5 HACD4 FYCO1 SANBR SH3BP2 AUTS2 GZMA RHBDF2 MICAL2 PTPRJ PTGDR GYG1 PIK3R3 GLCCI1 EOGT FCRL3 CD99 SH2B3 TSPOAP1 DPY19L1 ATP2B4 CTSC ZBTB38 ARHGAP25 COLGALT2 NUDT19 CAST SLC15A4 ATXN1 PPP4R1 PHLDB2 TTYH2 PAM HERPUD2 RGS3 MAP3K5 EOMES IL10RA ADRB2 SFXN3 SLAMF7 CCR5 SYNE2

Column: 439_2021_2397_MOESM16_ESM.xlsx-table-Unnamed_60
Caption: Supplementary file16 (XLSX 680 kb)
Genes (84): GLMP HPS1 HOXB7 SP7 YBX3 DAO PRSS12 MRI1 KIAA0040 PRSS41 PRKCE PIEZO1 TMC8 SOAT2 NECTIN2 AGAP1 MEPE NAAA INPPL1 NEFH CHIC1 CRLF2 SHD PPM1J OR51B4 GPC1 TRPC5 CFH ZNF175 SBF2 PTPN13 SNX8 KCNK6 PUM3 MAP3K5 ADARB1 CFAP276 SEC16B MARCHF10 ADAP1 NACC2 NXPH4 GUCY2D PALMD ARHGEF28 ASAP2 PTPDC1 SPAG16 CSTPP1 PGBD1 LSR CTLA4 PRDM1 ARSB BCL2A1 TMPRSS13 CYP4A11 NIBAN3 ENPP1 NRG1 FAM161A RHCG CRMP1 IFITM10 NT5E AHNAK TERB2 FITM1 EPHA8 ANKZF1 CXCR3 ECI1 THBS4 RGL3 DENND5A TMBIM1 FGF22 LAMC2 ACKR1 GSAP GCAT CD86 KIF17 FAT1
